Paper: PMC8475461
Source: Rummagene, which extracts columns of genes from supplementary tables. Genes are given as human symbols even where the study used another organism, and not in the table's order.

Column: 42255_2021_479_MOESM3_ESM.xlsx-1d-Unnamed_1
Genes (11): PCK2, MDH1, AKR1B1, G6PD, ENO3, GPD2, MDH2, ENO1, FASN, PPA2, ACACA

Column: 42255_2021_479_MOESM2_ESM.xlsx-All_metabolic_genes-Supplementary_Table_1_Z-score_for_the_shRNA_screen_experiment_in_Fig_1b
Caption: metabolism and tricarboxylic acid (TCA) cycle metabolism to acquire the building blocks required for replication30,3**1**  z score for shRNA screen experiment in Fig. 1b
Genes (93): IDI1, ACSF3, SORD, PPA1, PKM, PGLS, UGDH, LDHB, RPIA, FASN, ACO1, ACADVL, FH, SDHD, ADH1C, ALDOA, ACO2, PPA2, ENO2, ACACA, PMVK, AKR1B1, HMGCS2, ACSL1, ALDH1A1, PPT1, PRPS1, PGK1, PFKFB2, GALK2, PCK1, TKT, GK, GCK, ACACB, ENO3, HK2, FBP1, LDHA, CS, PGD, PCK2, IDH2, CPT2, LDHD, SDHC, PDHA1, GALE, MVD, PC, ALDOB, PYGL, OXCT1, GPD1, PYGB, GALT, GAPDH, GALK1, KHK, OGDH, TPI1, PKLR, MVK, SDHB, MCAT, PDHB, HADH, MDH2, ADH1A, PHGDH, G6PD, ADH1B, G6PC1, FDPS, HK1, MDH1, PDC, GPD2, LDHC, PYGM, MPI, BPGM, GPI, HMGCS1, SHPK, IDH1, SUCLG1, HMGCL, ECHS1, ENO1, SDHA, PGAM2, BDH1

Column: 42255_2021_479_MOESM2_ESM.xlsx-Fatty_acid_metabolism-Fatty_acid_metabolism_related_genes
Caption: metabolism and tricarboxylic acid (TCA) cycle metabolism to acquire the building blocks required for replication30,3**1**  z score for shRNA screen experiment in Fig. 1b
Genes (9): ACADVL, HADH, ECHS1, CPT2, MCAT, PPT1, ACSL1, ACACA, FASN

Column: 42255_2021_479_MOESM2_ESM.xlsx-Glucagon_signaling_pathway-Glucagon_signaling_pathway_related_genes
Caption: metabolism and tricarboxylic acid (TCA) cycle metabolism to acquire the building blocks required for replication30,3**1**  z score for shRNA screen experiment in Fig. 1b
Genes (15): PYGM, PYGL, ACACB, GCK, PGAM2, LDHA, PDHB, LDHB, ACACA, G6PC1, PCK2, PYGB, PDHA1, PCK1, LDHC

Column: 42255_2021_479_MOESM2_ESM.xlsx-Pyruvate_metabolism-Pyruvate_metabolism_related_genes
Caption: metabolism and tricarboxylic acid (TCA) cycle metabolism to acquire the building blocks required for replication30,3**1**  z score for shRNA screen experiment in Fig. 1b
Genes (16): MDH2, PKLR, LDHA, FH, ACACA, ACACB, LDHD, LDHC, MDH1, PKM, PDHB, PDHA1, PC, PCK1, PCK2, LDHB

Column: 42255_2021_479_MOESM2_ESM.xlsx-Citrate_cycle_TCA_cycle-Citrate_cycle_TCA_cycle_related_genes
Caption: metabolism and tricarboxylic acid (TCA) cycle metabolism to acquire the building blocks required for replication30,3**1**  z score for shRNA screen experiment in Fig. 1b
Genes (19): SUCLG1, MDH2, IDH1, SDHD, PCK2, FH, PC, ACO2, SDHA, MDH1, SDHB, SDHC, PDHA1, PCK1, ACO1, PDHB, CS, IDH2, OGDH

Column: 42255_2021_479_MOESM2_ESM.xlsx-Fructose_and_mannose_metabolism-Fructose_and_mannose_metabolism_related_genes
Caption: metabolism and tricarboxylic acid (TCA) cycle metabolism to acquire the building blocks required for replication30,3**1**  z score for shRNA screen experiment in Fig. 1b
Genes (11): KHK, ALDOA, HK2, HK1, PFKFB2, ALDOB, AKR1B1, FBP1, MPI, TPI1, SORD

Column: 42255_2021_479_MOESM2_ESM.xlsx-Pentose_phosphate_pathway-Pentose_phosphate_pathway_related_genes
Caption: metabolism and tricarboxylic acid (TCA) cycle metabolism to acquire the building blocks required for replication30,3**1**  z score for shRNA screen experiment in Fig. 1b
Genes (10): PRPS1, RPIA, TKT, ALDOA, PGLS, ALDOB, FBP1, GPI, G6PD, PGD

Column: 42255_2021_479_MOESM2_ESM.xlsx-Insulin_signaling_pathway-Insulin_signaling_pathway_related_genes
Caption: metabolism and tricarboxylic acid (TCA) cycle metabolism to acquire the building blocks required for replication30,3**1**  z score for shRNA screen experiment in Fig. 1b
Genes (14): PCK2, HK2, ACACA, FASN, PYGM, GCK, G6PC1, ACACB, PCK1, PYGL, PKLR, FBP1, HK1, PYGB

Column: 42255_2021_479_MOESM2_ESM.xlsx-Carbon_metabolism-Carbon_metabolism_related_genes
Caption: metabolism and tricarboxylic acid (TCA) cycle metabolism to acquire the building blocks required for replication30,3**1**  z score for shRNA screen experiment in Fig. 1b
Genes (40): HK2, ENO2, TKT, ALDOB, PC, SDHD, ACO2, SDHA, GPI, ALDOA, CS, ENO3, ACO1, ECHS1, GCK, HK1, G6PD, PKLR, PHGDH, RPIA, SUCLG1, FBP1, PGD, IDH1, PDHA1, MDH2, SDHB, PRPS1, SDHC, IDH2, PGAM2, GAPDH, PDHB, OGDH, FH, PGLS, ENO1, TPI1, PGK1, MDH1

Column: 42255_2021_479_MOESM2_ESM.xlsx-Glycolysis_Gluconeogenesis-Glycolysis_Gluconeogenesis_related_genes
Caption: metabolism and tricarboxylic acid (TCA) cycle metabolism to acquire the building blocks required for replication30,3**1**  z score for shRNA screen experiment in Fig. 1b
Genes (26): PGK1, ALDOB, ADH1B, PCK1, LDHA, ALDOA, FBP1, LDHB, PDHB, GPI, LDHC, ENO3, GAPDH, PGAM2, PDHA1, PKLR, ENO1, TPI1, ADH1C, HK2, ENO2, BPGM, G6PC1, PCK2, HK1, GCK

Column: 42255_2021_479_MOESM2_ESM.xlsx-Biosynthesis_of_amino_acids-Biosynthesis_of_amino_acids_related_genes
Caption: metabolism and tricarboxylic acid (TCA) cycle metabolism to acquire the building blocks required for replication30,3**1**  z score for shRNA screen experiment in Fig. 1b
Genes (20): PHGDH, ENO3, PGAM2, ALDOA, TKT, ENO1, IDH1, ALDOB, ACO1, PC, GAPDH, TPI1, PKLR, RPIA, CS, IDH2, ACO2, ENO2, PGK1, PRPS1
